Gene lists read by software from the paper's tables and supplementary files (Rummagene). Names were converted to human gene symbols, whatever the organism studied; row order is not kept.

Genes (32): LRMDA BBS7 CFAP410 BBS5 ADAM9 BBS12 ABCC6 BBS2 ATF6 BBS10 BBS1 CFAP418 ARL3 APOB AIPL1 ADAMTS18 BBS9 MTRFR BEST1 AHI1 ARL2BP ABHD12 ARL6 ATXN7 BBIP1 ADIPOR1 PCARE C1QTNF5 ADGRV1 AGBL5 BBS4 ALMS1
Column: 12881_2020_951_MOESM1_ESM.docx-0-ABCA4
Caption: capture panel (Agilent Sureselect, USA) which containing 256 known retinal disease genes (Additional file **1**)  Additional file 1: Table S1. The list of 256 known retinal disease genes

Genes (33): CDHR1 CLN3 CEP250 CERKL IFT38 CNNM4 CYP4V2 CIB2 CEP290 DHDDS CACNA2D4 CEP164 COL2A1 CSPP1 CNGA1 DHX38 CNGA3 CLRN1 CDH3 CDH23 CAPN5 COL11A1 CWC27 CNGB1 CRX CACNA1F CRB1 WHRN CC2D2A CHM CFH COL9A1 CNGB3
Column: 12881_2020_951_MOESM1_ESM.docx-0-CABP4
Caption: capture panel (Agilent Sureselect, USA) which containing 256 known retinal disease genes (Additional file **1**)  Additional file 1: Table S1. The list of 256 known retinal disease genes

Genes (31): GUCY2D HK1 FBLN5 GNAT1 FAM161A FZD4 HARS1 GRM6 FBN1 ADGRA3 FLVCR1 GUCA1A FSCN2 GNAT2 ERCC6 GNB3 IDH3B GDF6 EXOSC2 EYS GUCA1B HGSNAT EFEMP1 HMX1 GPR143 ELOVL4 GPR179 GNPTG GRK1 HMCN1 FRMD7
Column: 12881_2020_951_MOESM1_ESM.docx-0-DMD
Caption: capture panel (Agilent Sureselect, USA) which containing 256 known retinal disease genes (Additional file **1**)  Additional file 1: Table S1. The list of 256 known retinal disease genes

Genes (32): MAK KLHL7 ITM2B MAPKAPK3 KIAA1549 KCNV2 MFSD8 MFRP IMPDH1 LCA5 MTTP IQCB1 MKKS INPP5E IFT172 IFT81 KCNJ13 LAMA1 INVS IMPG1 LZTFL1 MKS1 LRIT3 KIF11 LRAT JAG1 IMPG2 MFN2 IFT27 LRP5 MERTK KIZ
Column: 12881_2020_951_MOESM1_ESM.docx-0-IFT140
Caption: capture panel (Agilent Sureselect, USA) which containing 256 known retinal disease genes (Additional file **1**)  Additional file 1: Table S1. The list of 256 known retinal disease genes

Genes (33): PEX2 PAX2 NEUROD1 PDE6C PANK2 NPHP3 PCYT1A NEK2 PDE6A OFD1 NPHP1 NMNAT1 OPA1 PDE6G NR2F1 NDP PCDH15 PEX1 PDE6B OPN1MW NR2E3 NYX OPN1LW OPN1SW MYO7A NPHP4 NRL OAT PDZD7 PDE6H OPA3 NBAS OTX2
Column: 12881_2020_951_MOESM1_ESM.docx-0-MVK
Caption: capture panel (Agilent Sureselect, USA) which containing 256 known retinal disease genes (Additional file **1**)  Additional file 1: Table S1. The list of 256 known retinal disease genes

Genes (33): PLA2G6 RB1 RDH5 PRPS1 PROM1 PHYH PRDM13 PRPF4 PRPF8 PRPF3 RBP4 PGK1 RGS9 POMGNT1 PRCD RAB28 PLA2G5 RGS9BP RBP3 RD3 PNPLA6 RDH12 PRPF31 PLK4 PITPNM3 RAX2 RDH11 RHO PRPH2 PRPF6 POC1B REEP6 RGR
Column: 12881_2020_951_MOESM1_ESM.docx-0-PEX7
Caption: capture panel (Agilent Sureselect, USA) which containing 256 known retinal disease genes (Additional file **1**)  Additional file 1: Table S1. The list of 256 known retinal disease genes

Genes (33): SPATA7 RTN4IP1 RP2 RP1 RLBP1 SLC25A46 TMEM216 SEMA4A SNRNP200 TREX1 SLC7A14 SDCCAG8 TOPORS TMEM126A RS1 RPE65 ROM1 TRPM1 TIMM8A RP1L1 TRNT1 SAG TSPAN12 RP9 TMEM237 TEAD1 TRIM32 TIMP3 RPGRIP1L SLC24A1 RPGR RPGRIP1 SPP2
Column: 12881_2020_951_MOESM1_ESM.docx-0-RIMS1
Caption: capture panel (Agilent Sureselect, USA) which containing 256 known retinal disease genes (Additional file **1**)  Additional file 1: Table S1. The list of 256 known retinal disease genes

Genes (17): TULP1 TTPA TUB TTLL5 WDR19 TUBGCP6 WDPCP UNC119 ZNF513 WFS1 USH1G USH1C ZNF423 VCAN TUBGCP4 ZNF408 USH2A
Column: 12881_2020_951_MOESM1_ESM.docx-0-TTC8
Caption: capture panel (Agilent Sureselect, USA) which containing 256 known retinal disease genes (Additional file **1**)  Additional file 1: Table S1. The list of 256 known retinal disease genes

Paper: PMC6977271
